Gene lists read by software from the paper's tables and supplementary files (Rummagene). Names were converted to human gene symbols, whatever the organism studied; row order is not kept.

Genes (10): PDK1, SLC2A4, JUP, SIK3, PDK4, PKM, SIK2, GAPDH, HK2, SIK1
Column: 13659_2025_Article_504.nxml-Table_1-Gene

Paper: PMC11977057
